Source: Rummagene, which extracts columns of genes from supplementary tables. Genes are given as human symbols even where the study used another organism, and not in the table's order.

Genes (13): BCOR, BCORL1, CDKN2A, CEBPA, CUX1, EZH2, IKZF1, KDM6A, PHF6, RAD21, RUNX1, STAG2, ZRSR2
Column: mmc1.docx-0-Complete_coding_sequence_coverage_n_15
Caption: (15 genes) and hotspot regions (39 genes) of 54 clinically relevant genes in AML (**Supplemental Table 1**)  Supplemental Data

Genes (38): ABL1, ASXL1, ATRX, BRAF, CALR, CBL, CBLB, CBLC, CSF3R, FBXW7, FLT3, GATA1, GATA2, GNAS, HRAS, IDH1, IDH2, JAK2, JAK3, KMT2A, KRAS, MPL, MYD88, NOTCH1, NPM1, NRAS, PDGFRA, PTEN, PTPN11, SETBP1, SF3B1, SMC1A, SMC3, SRSF2, TET2, TP53, U2AF1, WT1
Column: mmc1.docx-0-Hotspot_gene_region_coverage_n_39
Caption: (15 genes) and hotspot regions (39 genes) of 54 clinically relevant genes in AML (**Supplemental Table 1**)  Supplemental Data

Paper: PMC9040128
